Paper: PMC4031489
Source: Rummagene, which extracts columns of genes from supplementary tables. Genes are given as human symbols even where the study used another organism, and not in the table's order.

Column: 1471-2407-14-342.pdf-2-Gene
Genes (21): ABLIM2 BPTF CACNB3 CHCHD1 CLCN4 CUL4B FOXP1 GSTK1 ITGA1 LACRT LAT PAMR1 SEMA3C SRA1 TBC1D22B TMPRSS7 TTN UEVLD ZNF24 ZNF304 ZNF674

Column: 1471-2407-14-342-S1.xls-combined-Supplementary_table_1_Validation_by_Sanger_sequencing
Caption: have deleterious effects on functinal importance and breast cancer-related genes (Table 5, Additional file **1**)  Additional file 1: Table S1Validation by Sanger sequencing  Click here for file
Genes (51): ABLIM2 ALOX15B ARHGEF10 BPTF CACNB3 CASQ1 CDC27 CEP135 CHCHD1 CTBP2 CUL4B CYP4F11 DNAJC4 DYRK1A ECE2 ESX1 FILIP1L FOXP1 GMDS GSTK1 HEPHL1 IFT46 IQCE ITGA1 JMJD1C KCNE3 LACRT MITF OAS2 PAMR1 PHKG2 PRR16 PXMP4 RAB3C RMP64 SEMA3C SERPINB13 SMG1 SRA1 STXBP5 SVIL TAB3 TAS2R9 TBC1D22B TMEM266 TMPRSS7 TTN UEVLD USH2A ZFYVE26 ZNF24
